Paper: PMC11172855
Source: Rummagene, which extracts columns of genes from supplementary tables. Genes are given as human symbols even where the study used another organism, and not in the table's order.

Column: ijms-25-06168.nxml-Table_1-Abbreviation
Genes (6): PINK1 LRRK2 ATP13A2 PRKN PARK7 SNCA
